Paper: PMC11275663
Gene lists read by software from the paper's tables and supplementary files (Rummagene). Names were converted to human gene symbols, whatever the organism studied; row order is not kept.

Column: media-8.xlsx-STable3-Unnamed_1; media-8.xlsx-STable3-Unnamed_2
Genes (488): ABCB9, ABO, ACOXL, ACSL1, ACSS3, ACTR10, ADARB1, ADCY5, AFDN, AGAP5, AHSA1, AKNA, ANGEL1, ANGEL2, ANKDD1B, ANKRD28, AOAH, AP3B1, AP3S2, ARFRP1, ARL6IP4, ARL6IP6, ARMC7, ARPIN-AP3S2, ASPRV1, ATP13A1, ATP5F1D, ATP5MK, ATP8B2, ATP9A, ATPAF2, ATXN2L, AZIN1, BBS4, BCL2L11, BECN1, BEND7, BFAR, BHLHE41, BIN3, BLK, BLOC1S2, BNIPL, BOC, BRCA1, BRD3, BRD3OS, BTBD1, C17orf107, C1GALT1, C2CD4B, C8orf58, CACNA1H, CALM1, CALR, CAMK1D, CAMKMT, CAMSAP3, CBFA2T2, CBX1, CBX3, CCAR2, CCDC77, CCDC80, CCDC88C, CCDC9B, CCND2, CCNE2, CD101, CDK8, CDKN1A, CDKN1C, CEP43, CEP68, CHD4, CLEC4F, CLN3, CNTF, COA8, COQ4, CPLX1, CPSF7, CREB3, CRIP3, CSF1, CSF3, CTSW, CYTH1, DCAF16, DCAF7, DCK, DDAH2, DENND4A, DEUP1, DGKB, DHRS11, DNASE1, DPP8, EFEMP2, EHBP1L1, EIF3C, ELL3, EMILIN2, EMILIN3, EML2, ENDOG, EP400, ERO1B, ETV1, ETV5, EVI5, EYA1, FAAP24, FADS1, FAM13A, FAM167A, FAM177A1, FAM227B, FAM234A, FAM234B, FAM237B, FAM86B1, FANCC, FASTKD4, FAXDC2, FBLIM1, FBRSL1, FBXO17, FDFT1, FEN1, FGF7, FN3K, FSTL3, FXR2, FXYD2, GAD1, GALNT3, GANAB, GBA2, GCC1, GCDH, GDF6, GGNBP2, GIGYF1, GLP1R, GP1BA, GPBAR1, GPSM1, GRSF1, GSAP, GSTA1, GSTA2, GSTA4, GTF2I, GTF2IRD2, GTSF1L, H1-10, H1-7, H2AC7, HAUS6, HDGFL3, HEXIM1, HMBS, HMG20A, HMGXB4, HSD17B12, IFFO1, IFT38, IFT52, IGF2BP2, IL27, INCA1, INCENP, INHBB, INO80E, IRAK3, IRS1, IRS2, ITGA3, JAZF1, JMJD7, JMY, JPT1, KANSL1, KCNC1, KCNJ11, KCNK17, KDM5A, KL, KLB, KLC2, KLF14, KLHL42, KPNA4, L3MBTL2, LAMC1, LAT, LCMT2, LIMD2, LIME1, LIN7A, LOC124902694, LOC124906010, LONRF1, LRWD1, LTBP3, LYL1, MADD, MAFF, MAN2C1, MAP3K1, MAPKBP1, MAST2, MAST4, MDM4, MED23, MED27, MEX3D, MGA, MILR1, MKRN1, MMP14, MNMIP1, MOB1B, MPHOSPH9, MPPED2, MRC2, MRM1, MSANTD1, MSC, MSH6, MSL2, MTIF3, MTMR9, MTNR1B, MTOR, MUC4, MUTYH, MYBL2, MYO19, MYO5C, NAA38, NCF1, NCR3LG1, NDUFAF6, NDUFS4, NEIL1, NEIL2, NEK6, NF1, NFATC1, NFE2L1, NHLRC4, NKAPL, NMI, NOL4, NOMO1, NOP14, NOTCH2, NOXRED1, NPC1, NPIPA1, NPIPA2, NPIPA3, NPIPA5, NPIPB7, NPIPB9, NRBF2, NSF, NT5C, NT5DC2, NTAN1, NTNG2, NUCKS1, NUDT18, NUDT5, NUPR2, NUS1, OTUD7A, OXA1L, PABPC4, PACRG, PACS1, PCBD1, PCBD2, PCDH17, PCGF6, PCID2, PCM1, PCSK4, PDE3A, PDE8B, PDGFB, PDGFC, PDHB, PDIA2, PGRMC2, PHF13, PIK3R3, PIM3, PKP2, PLA2G4B, PLAU, PLEC, PLEKHA1, PLEKHA3, PM20D1, PNKD, POFUT4, POLB, POLM, POLR2J3, POMGNT1, PPP4R3A, PRIM1, PRUNE1, PSMC3IP, PSPH, PSTPIP1, PTBP1, PTCH1, PTGFRN, PTH1R, PVRIG, PXK, PXMP4, QTGAL, RAB1B, RAB24, RAB29, RABGAP1, RASA4, RASA4B, RASD1, RBFOX2, RBM43, RBM6, RC3H2, RCCD1, RETREG3, RFT1, RGP1, RGS12, RGS17, RMC1, RNF146, RNF169, RNF6, RPAP1, RPAP2, RPL39L, RPL8, RPS17, RPS6KC1, RUFY3, SAMD15, SBK1, SCAF11, SCAMP3, SCHIP1, SCN2A, SCTR, SCX, SEC23IP, SELENOI, SGF29, SH2B1, SHC2, SHROOM3, SIDT2, SIRPA, SIRPB1, SKAP1, SKOR1, SLC12A8, SLC16A11, SLC22A3, SLC25A11, SLC2A4RG, SLC39A11, SLC41A1, SLC75A1, SLC7A7, SLCO2B1, SMC4, SMCO4, SMIM26, SNCB, SNX10, SNX11, SPDYE2, SPPL3, SPRED2, SRGAP2, SRP54, SRPK2, ST6GAL1, STARD10, STEAP1, STEAP1B, STEAP2, STK24, STRBP, STX16, SULT1A1, SULT1A2, SUMO2, SYCE2, TAL1, TANK, TCF3, TENT5C, TET1, TEX14, TFEB, TH, THBS1, TIGAR, TIPARP, TM6SF1, TMBIM1, TMED8, TMEM106B, TMEM216, TMEM223, TMEM258, TMEM69, TMEM8B, TNFAIP6, TNKS, TNXB, TOB2, TOM1, TOM1L2, TOMM6, TOMM7, TP53INP1, TREML2, TRIM59, TRIM63, TSEN15, TSHZ2, TSPAN8, TUBG2, TUBGCP4, TUFM, TXNDC15, TXNDC17, UBE2E2, UBE2E3, UBE3C, UCP2, ULK1, URM1, USP10, USP36, UVRAG, VEGFB, VIPAS39, VPS11, VWCE, WDR45B, WDR72, WFS1, WHRN, WIPI1, WNT3, WNT6, YIF1A, YTHDF2, YY1AP1, ZBTB20, ZC3H13, ZNF236, ZNF239, ZNF251, ZNF263, ZNF276, ZNF311, ZNF34, ZNF517, ZNF605, ZNF618, ZNF641, ZNF703, ZNF713, ZNF738, ZNHIT3

Column: media-8.xlsx-STable4-Unnamed_2
Genes (1718): A1BG, A2M, A4GALT, ACAA1, ACAN, ACAT1, ACAT2, ACBD7, ACE, ACE2, ACP5, ACP6, ACTN2, ACVRL1, ACY1, ADA, ADA2, ADAM10, ADAM11, ADAM15, ADAM17, ADAM22, ADAM23, ADAMTS13, ADAMTS15, ADAMTS4, ADAMTS8, ADAMTSL1, ADAMTSL2, ADCYAP1, ADGRB3, ADGRE5, ADGRF1, ADGRG1, ADGRG2, ADH1A, ADH1B, ADH1C, ADH4, ADI1, ADIPOQ, ADM, ADSS1, AFM, AFP, AGA, AGER, AGR3, AGRN, AGRP, AGT, AGXT, AIFM1, AIMP1, AK5, AKR1C1, AKR1C3, AKR1C4, AKR1D1, AKR7A3, AKT3, ALB, ALCAM, ALDH1A1, ALDH2, ALDH5A1, ALDOB, ALDOC, ALPP, AMBP, AMH, AMIGO2, AMY1A, AMY2A, AMY2B, ANG, ANGPT2, ANGPTL1, ANGPTL3, ANGPTL4, ANGPTL7, ANGPTL8, ANOS1, ANPEP, ANTKMT, ANTXR1, ANTXR2, ANXA13, ANXA2, AOC1, AOC3, APBB1IP, APCS, APLP1, APOA1, APOA2, APOA4, APOA5, APOB, APOC1, APOC2, APOC3, APOE, APOF, APOL1, APOL3, APOM, APP, APPL1, AQP4, ARF3, ARFIP2, ARG2, ARHGAP1, ARHGAP25, ARHGAP36, ARHGEF2, ARL1, ARL15, ARL2, ARL4D, ARL5B, ARL9, ART3, ART4, ASAH2, ASAP2, ASB9, ASGR1, ASIP, ASL, ASMTL, ASPH, ASPN, ATF6, ATF6B, ATP13A1, ATP1B1, ATP1B2, ATP2A3, ATP5PF, ATRN, ATXN10, AURKA, AXIN2, AXL, B3GALT2, B3GNT2, B3GNT4, B4GALT1, B4GALT2, B4GALT5, B4GALT6, B4GAT1, BAG6, BAIAP2, BAMBI, BCAM, BCAN, BCHE, BDH2, BDNF, BGN, BIRC5, BLK, BMP1, BMP4, BMP6, BOC, BOLA3, BPHL, BPIFA2, BPIFB1, BPNT1, BPNT2, BPTF, BSG, BST1, BST2, BTD, BTN2A1, C10orf105, C14orf180, C14orf93, C1GALT1C1, C1QBP, C1QC, C1QTNF5, C1R, C1RL, C1S, C1orf115, C1orf162, C1orf56, C2, C3, C4BPA, C4BPB, C5, C5orf63, C7, C9, CA10, CA11, CA12, CA14, CA3, CA4, CA6, CABP7, CACNA2D3, CADM1, CADM2, CALB1, CALB2, CALCA, CALY, CAP1, CARD18, CARD9, CASP10, CASP8, CASQ1, CBARP, CBLIF, CBLN1, CBLN4, CBS, CCDC126, CCDC25, CCDC80, CCK, CCL11, CCL13, CCL14, CCL15, CCL16, CCL18, CCL2, CCL20, CCL21, CCL22, CCL25, CCL28, CCL3, CCL5, CCL7, CCL8, CCN1, CCN2, CCN4, CCN5, CCNB1IP1, CCS, CCT2, CD109, CD14, CD160, CD163, CD164, CD2, CD200, CD200R1, CD207, CD209, CD22, CD244, CD248, CD27, CD28, CD300A, CD300C, CD300E, CD300LF, CD300LG, CD33, CD34, CD36, CD3E, CD40LG, CD46, CD48, CD5, CD55, CD58, CD59, CD6, CD63, CD70, CD72, CD74, CD79B, CD81, CD83, CD8A, CD93, CD99, CDC25B, CDC34, CDCP1, CDH1, CDH11, CDH15, CDH17, CDH2, CDH3, CDH5, CDH6, CDH8, CDHR2, CDHR3, CDHR5, CDKN1A, CDNF, CDON, CDSN, CEACAM1, CEACAM20, CEACAM21, CEACAM8, CEBPA, CELA1, CELA2A, CELA3A, CENPV, CENPW, CES1, CES3, CETN2, CFAP45, CFB, CFC1, CFH, CFHR1, CFHR2, CFHR5, CFI, CFP, CHAD, CHCHD10, CHGB, CHI3L1, CHL1, CHRDL1, CHRDL2, CHST11, CHST15, CHST2, CHST4, CHST9, CILP2, CKAP2, CKMT1A, CLEC10A, CLEC14A, CLEC1A, CLEC1B, CLEC3B, CLEC4A, CLEC4D, CLEC4G, CLEC5A, CLGN, CLIC5, CLMP, CLPS, CLSTN2, CLSTN3, CLTA, CLTC, CLUL1, CNDP1, CNEP1R1, CNGA2, CNN1, CNTF, CNTFR, CNTN1, CNTN2, CNTN3, CNTN4, CNTN5, COL11A2, COL15A1, COL1A1, COL28A1, COL3A1, COL6A1, COL6A2, COL6A3, COLEC11, COLEC12, COLGALT1, COMP, COPS2, COPS7B, COTL1, COX6C, COX7A1, CPA1, CPA2, CPB1, CPB2, CPE, CPLX2, CPM, CPN2, CPOX, CPQ, CPVL, CPZ, CR1, CR2, CRABP2, CRADD, CREB3L1, CREB3L4, CREBBP, CREG1, CRELD1, CRELD2, CRHBP, CRIP1, CRIPTO, CRISP2, CRISPLD2, CRKL, CRLF1, CRP, CRTAC1, CRTAM, CRYZ, CRYZL1, CSF1, CSF1R, CSN2, CSNK1D, CSNK2B, CST1, CST3, CST5, CST6, CSTB, CTHRC1, CTRB1, CTRB2, CTRC, CTRL, CTSA, CTSB, CTSC, CTSD, CTSF, CTSH, CTSL, CTSO, CTSS, CTSV, CTSZ, CUL9, CUZD1, CX3CL1, CXCL10, CXCL13, CXCL14, CXCL16, CXCL17, CXCL3, CXCL9, CYP3A4, CYTL1, DAO, DCK, DCN, DCTN1, DCTN2, DCTN6, DCTPP1, DCUN1D1, DCUN1D5, DCXR, DDAH1, DDC, DDIT4, DDR1, DDR2, DEFA1, DEFA5, DEFB1, DEFB4A, DHFR, DHX58, DIPK1C, DIRAS3, DKK1, DKK2, DKK3, DKK4, DLD, DLG3, DLK1, DLK2, DLL1, DMKN, DNAJB1, DNAJB14, DNAJB9, DNAJC16, DNASE1L2, DNER, DOCK9, DOT1L, DPEP1, DPEP2, DPP10, DPP4, DPP6, DPP7, DPT, DRAXIN, DSC2, DSG2, DSG3, DTX3, DTX3L, DYNLRB1, EBAG9, EBI3, ECM1, ECRG4, EDA2R, EDAR, EDIL3, EDN2, EDN3, EFEMP1, EFHD1, EFNA2, EFNA4, EFNA5, EFNB2, EFNB3, EFS, EGF, EGFLAM, EGFR, EGLN1, EHMT2, EIF4EBP3, ELANE, ELAPOR1, ELL2, EMC4, EMILIN3, ENG, ENO3, ENOX2, ENPP2, ENPP5, ENPP7, ENTPD5, ENTPD6, EPHA2, EPHA4, EPHB2, EPHB4, EPHB6, EPO, EQTN, ERAP1, ERAP2, ERBB2, ERBB3, ERBB4, EREG, ERLIN1, ERN1, ERO1B, ERP44, ESAM, ESM1, ETFA, EVA1C, EWSR1, EYS, F10, F11, F2, F2R, F3, F7, F8, F9, FABP1, FABP2, FABP3, FABP4, FABP9, FAH, FAM107A, FAM162A, FAM174A, FAM177A1, FAM20A, FAM20B, FAM241B, FAM3B, FAM3C, FAP, FARS2, FAS, FASLG, FBLN1, FBLN5, FBP1, FBXL4, FBXO3, FCAMR, FCAR, FCGR2A, FCGR2B, FCGR3A, FCGR3B, FCMR, FCN2, FCN3, FCRL1, FCRL2, FCRL4, FCRL5, FDX2, FETUB, FGF19, FGF2, FGF21, FGF5, FGF8, FGFBP1, FGFR1, FGFR2, FGFR3, FGG, FGL1, FJX1, FKBP6, FLRT2, FLRT3, FLT3, FLT3LG, FLT4, FMOD, FMR1, FOLR1, FOLR2, FOLR3, FRZB, FST, FSTL1, FSTL3, FTCD, FTL, FTMT, FUCA1, FURIN, FUT5, FUT8, FXN, G0S2, GAA, GAGE2D, GAL, GALE, GALK1, GALNT16, GALNT2, GALNT7, GALP, GAS1, GAS6, GBA2, GBP1, GBP2, GCG, GCH1, GCK, GCKR, GDA, GDF15, GDF2, GDF5, GDI1, GEM, GET3, GFAP, GFRA1, GFRA2, GFRA3, GGH, GGT1, GGT5, GHR, GHRL, GIP, GJA1, GLB1, GLCE, GLIPR2, GLTPD2, GLUL, GLYAT, GM2A, GMNN, GNAS, GNGT2, GNLY, GNPTG, GOLM1, GOLM2, GP1BA, GP6, GPC1, GPC5, GPNMB, GPX1, GRAMD1C, GRAP2, GRHPR, GRP, GSN, GSR, GSTA1, GSTA3, GSTO1, GSTP1, GSTT2B, GUCA2A, GUCA2B, GUSB, GXYLT1, GZMA, GZMK, H1-10, H2AC25, H3C1, H6PD, HAAO, HACL1, HAO1, HAVCR1, HAVCR2, HBEGF, HBZ, HCAR2, HERC5, HEXB, HGF, HGFAC, HHIP, HLA-DRA, HLA-DRB3, HLA-G, HMGCS1, HMGCS2, HMGN1, HMOX1, HNMT, HOPX, HP, HPCAL1, HRAS, HS3ST5, HS6ST1, HS6ST2, HS6ST3, HSD11B1, HSD17B7, HSD17B8, HSPA13, HSPA1A, HSPA1B, HSPB6, HSPG2, HSPH1, HTATIP2, HTN3, HTR6, HTRA1, HYAL1, HYOU1, IAPP, IBSP, ICAM1, ICAM2, ICAM3, ICAM4, ICAM5, ICOSLG, IDE, IDS, IDUA, IFIT2, IFNA16, IFNAR1, IFNGR1, IFNL3, IFNLR1, IGDCC4, IGF1, IGF1R, IGF2R, IGFALS, IGFBP1, IGFBP2, IGFBP3, IGFBP4, IGFBP6, IGFBP7, IGFBPL1, IGFLR1, IGLON5, IGSF3, IGSF8, IHH, IKBKG, IL10, IL10RB, IL11RA, IL12B, IL15RA, IL17B, IL17D, IL17RB, IL18, IL18BP, IL18R1, IL18RAP, IL19, IL1R1, IL1R2, IL1RN, IL2, IL20RB, IL21, IL21R, IL22RA1, IL26, IL27RA, IL2RA, IL2RB, IL32, IL3RA, IL5RA, IL6R, IL6ST, IL7, IL7R, IMPA1, INHBA, INHBB, INHBC, INPP1, INS, INSL6, INSR, IQCF1, IQCF3, IRF1, IRF6, ISLR2, ITGA11, ITGA5, ITGA6, ITGAM, ITGAV, ITGB1, ITGB2, ITGB6, ITGB7, ITIH1, ITIH2, ITIH3, ITIH4, ITIH5, ITM2B, ITM2C, ITPKA, ITSN1, JAG1, JAKMIP3, JPT1, JUND, KAZALD1, KCNMB3, KDR, KEAP1, KEL, KIF3A, KIR3DL1, KIR3DL3, KIRREL2, KIRREL3, KIT, KITLG, KL, KLB, KLK1, KLK10, KLK11, KLK13, KLK14, KLK4, KLK7, KLK8, KLKB1, KLRB1, KLRG2, KMT5C, KNG1, KPNA2, KREMEN1, KRT1, KRT18, KRT19, KYNU, L1CAM, LAD1, LAIR2, LAMA4, LAMC2, LAMP2, LAMP3, LARGE1, LAYN, LBP, LCN2, LCP1, LDLR, LEAP2, LECT2, LEFTY2, LEP, LEPR, LGALS3, LGALS3BP, LGALS4, LGALS7, LGALS9, LGMN, LHCGR, LIFR, LILRA2, LILRA5, LILRB1, LILRB2, LILRB3, LILRB4, LINGO1, LMAN2, LOC102724197, LPL, LRIG1, LRIG3, LRP1, LRP10, LRP11, LRRC25, LRRC32, LRRK2, LRRN1, LRRTM4, LRTM1, LSAMP, LTA, LTA4H, LTBP2, LTBP3, LTBP4, LTBR, LUM, LY6D, LY75, LY9, LY96, LYPD3, LYVE1, LYZ, MACO1, MAGEA4, MAGOHB, MAN1A2, MAN1C1, MAN2B2, MANF, MANSC1, MAP2K4, MAPKAPK5, MARCO, MASP1, MAT2B, MATN2, MATN3, MATN4, MB, MBD1, MBL2, MCAM, MCEE, MCFD2, MCL1, MCTS1, MDGA1, MDGA2, MDK, MDM2, MDM4, MECP2, MEGF10, MEGF9, MEP1B, MERTK, MET, METAP1D, METTL1, MFAP2, MFAP4, MFGE8, MGA, MGAT2, MGAT4B, MGP, MIA, MICB, MILR1, MIMS1, MLF1, MLN, MME, MMGT1, MMP1, MMP10, MMP12, MMP16, MMP2, MMP20, MMP3, MMP7, MMP8, MMP9, MPO, MPPED2, MRC1, MRC2, MREG, MRPL2, MRPL21, MSMB, MSMP, MSR1, MSRA, MST1, MSTN, MTAP, MTFR1, MTX2, MUC16, MUCL1, MUSK, MX1, MXRA7, MXRA8, MYBPC1, MYL3, MYL6B, MYNN, MYOC, MYOM2, MYSM1, MZB1, MZF1, NAAA, NAALADL1, NAB1, NADK, NAE1, NAGK, NAGLU, NANOG, NAT1, NAT14, NATD1, NBL1, NCAM1, NCAM2, NCAN, NCF1, NCF2, NCF4, NCS1, NDE1, NDST1, NDUFS4, NECTIN3, NEFL, NEGR1, NELL1, NEO1, NEU1, NEURL4, NFASC, NFATC3, NFKBID, NHLRC3, NID1, NID2, NIP7, NIPAL4, NLGN1, NLRP4, NMB, NMS, NNMT, NOMO1, NOTCH1, NOTCH2, NOTCH3, NOTUM, NPDC1, NPFF, NPNT, NPPB, NPPC, NPTN, NPTX1, NPTX2, NPTXR, NPW, NPY, NQO1, NR1H2, NRAS, NRBP1, NRCAM, NRG1, NRP1, NRP2, NRXN1, NRXN3, NT5C3A, NT5E, NTF3, NTF4, NTM, NTN4, NTRK2, NTRK3, NTS, NUCB1, NXPH2, NXPH3, OAF, OBP2B, OGFR, OGN, OIT3, OLFM2, OLFM3, OLFML3, OLR1, OMD, OMG, OPCML, OPTC, OSBPL9, OSCAR, OSM, OSMR, OSTF1, OTC, OTOR, OXT, P4HB, PACSIN3, PAG1, PAM, PAMR1, PAPPA, PAPPA2, PAXIP1, PCBD1, PCBD2, PCDH1, PCDH10, PCDH17, PCDH9, PCDHA4, PCDHB10, PCDHB2, PCDHB7, PCDHGA1, PCDHGC3, PCDHGC5, PCLAF, PCOLCE, PCOLCE2, PCSK1N, PCSK2, PCSK9, PCYOX1, PDCD1, PDCD1LG2, PDCD4, PDCD5, PDCD6, PDE5A, PDE9A, PDGFRB, PDK2, PDRG1, PEAR1, PEF1, PELI2, PENK, PFKM, PGAM1, PGF, PGLYRP1, PGM1, PGRMC2, PHGDH, PI3, PIAS3, PIEZO1, PIGR, PIK3IP1, PILRB, PITPNA, PIWIL1, PKD2, PLA2G12B, PLA2G15, PLA2G1B, PLA2G2A, PLA2G7, PLA2R1, PLAT, PLAU, PLAUR, PLEKHA1, PLG, PLOD2, PLOD3, PLSCR3, PLTP, PLXNA1, PLXNA4, PLXNB2, PLXNC1, PLXND1, PMEL, PMS2, PNLIP, PNLIPRP1, PNLIPRP2, PNPLA2, PODXL, PODXL2, POFUT1, POLM, POLR3F, POMGNT2, POMK, PON2, PON3, POR, POSTN, POTEM, PPIB, PPM1A, PPP1R1A, PPP1R2, PPP1R8, PPP4R3A, PPY, PRCP, PRDX3, PRG3, PRKN, PRLH, PRNP, PROC, PROK2, PROS1, PRRG1, PRSS1, PRSS2, PRSS22, PRSS27, PRSS3, PRSS35, PRSS8, PRTG, PRTN3, PSAP, PSAPL1, PSAT1, PSD, PSD2, PSG2, PSG5, PSMA5, PSPN, PSTPIP1, PTGDS, PTGFRN, PTGR1, PTH, PTH1R, PTK7, PTN, PTPN4, PTPN9, PTPRD, PTPRJ, PTPRN2, PTPRR, PTPRS, PTPRU, PTS, PVR, PXDN, PXYLP1, PYY, QKI, QPCT, QPCTL, QPRT, QSOX2, RAB18, RAB26, RAB29, RAB3D, RAP2A, RARRES2, RBKS, RBL2, RBP4, RBP5, RBP7, RCN1, RCN3, RDH16, REG1A, REG1B, REG3A, REG3G, REG4, RELL1, RELL2, RELT, REN, RET, RFK, RFNG, RGMA, RGMB, RGS7, RHOB, RIDA, RIPPLY1, RLBP1, RNASE1, RNASE3, RNASE6, RNASET2, RNF114, RNF13, RNF24, RNF41, RNF8, RNPEP, ROBO1, ROBO2, ROR1, ROR2, RPLP2, RRAGC, RRAS, RRM2, RS1, RSPO1, RTN4R, RUFY1, RXFP1, S100A10, S100A13, S100A14, S100A16, S100A4, S100A7, S100A9, SAA1, SAA2, SAA4, SCARA5, SCARB2, SCARF1, SCARF2, SCG3, SCGB1A1, SCGB3A1, SCGB3A2, SCGN, SCMH1, SCN4B, SCP2D1, SCUBE1, SDC1, SDC3, SDC4, SDCBP, SDCBP2, SDF2L1, SEC13, SELE, SELENOM, SELENOS, SELL, SELP, SELPLG, SEMA3C, SEMA3G, SEMA4A, SEMA4D, SEMA5A, SEMA6A, SEMA6B, SEMA7A, SEMG1, SERPINA1, SERPINA10, SERPINA11, SERPINA12, SERPINA3, SERPINA4, SERPINA5, SERPINA7, SERPINA9, SERPINB13, SERPINB5, SERPINC1, SERPIND1, SERPINE1, SERPINF1, SERPINF2, SERPING1, SETMAR, SEZ6L, SEZ6L2, SFN, SFRP1, SFRP4, SFTA2, SFTPD, SH2D1A, SHANK3, SHBG, SHH, SHISAL2A, SIGIRR, SIGLEC1, SIGLEC10, SIGLEC12, SIGLEC14, SIGLEC7, SIGLEC9, SIRPA, SIRPB1, SIT1, SKAP1, SLAMF1, SLAMF6, SLAMF7, SLAMF8, SLC14A1, SLC16A3, SLC35G2, SLC39A5, SLC3A1, SLC41A2, SLC4A8, SLC5A5, SLC5A8, SLC6A14, SLC6A16, SLIT2, SLITRK1, SLITRK3, SLITRK4, SLITRK5, SLITRK6, SLPI, SMAD5, SMARCC1, SMOC2, SMPD1, SMPDL3A, SMYD2, SNAI2, SNRPD2, SNRPF, SNUPN, SNX4, SNX7, SOCS3, SOD2, SOD3, SORBS3, SORCS1, SORCS2, SORD, SORT1, SOST, SOSTDC1, SPA17, SPACA1, SPARCL1, SPAST, SPATA20, SPEF1, SPINK1, SPINK13, SPINK5, SPINK7, SPINK9, SPINT1, SPOCK1, SPOCK2, SPON1, SPON2, SPP1, SPRN, SRC, SRP14, SRSF7, SRXN1, SSC5D, SSR1, SST, ST3GAL1, ST3GAL6, ST6GAL1, ST8SIA6, STAP1, STAR, STAT5B, STC1, STC2, STOM, STOML2, STX1B, STX8, STXBP6, SULF2, SULT2A1, SUMF1, SUMF2, SURF1, SUSD2, SVEP1, SYT11, SYTL1, TBCA, TBL1X, TBX3, TCN2, TDO2, TEK, TESC, TEX29, TFF1, TFF3, TFPI, TFRC, TGFA, TGFB1, TGFBI, TGFBR2, TGFBR3, TGM2, THBD, THBS2, THBS3, THBS4, THPO, THSD7A, TIE1, TIGIT, TIMD4, TIMP2, TIMP4, TINAGL1, TINF2, TLL1, TLR1, TLR3, TMCC3, TMED2, TMEM106B, TMEM132A, TMEM132C, TMEM132D, TMEM52B, TMEM9, TMPRSS15, TMPRSS5, TNC, TNF, TNFAIP6, TNFRSF10A, TNFRSF11B, TNFRSF13B, TNFRSF13C, TNFRSF14, TNFRSF17, TNFRSF18, TNFRSF1A, TNFRSF1B, TNFRSF21, TNFRSF6B, TNFRSF8, TNFSF10, TNFSF11, TNFSF14, TNFSF18, TNFSF8, TNNI2, TNR, TNXB, TOR1AIP2, TP53, TP53I11, TP53I13, TPMT, TPP1, TPPP2, TPRKB, TPSAB1, TPSB2, TPST1, TPST2, TRAPPC3, TREM2, TREML2, TRH, TRIAP1, TRIM21, TSHB, TSPAN1, TSPEAR, TST, TTC17, TXNDC15, TYMP, TYRO3, UAP1, UBB, UBC, UBE2G2, UGDH, UGT1A1, ULBP2, ULK3, UMOD, UNC5B, UNC5D, UROD, USP15, UST, UXS1, VAMP3, VASN, VAT1, VCAM1, VCL, VEGFA, VEGFC, VEGFD, VIM, VIT, VNN2, VOPP1, VPS28, VPS29, VSIG1, VSIG4, VSIR, VWA1, VWC2, VWF, WFDC2, WFDC5, WFIKKN1, WFIKKN2, WIF1, WIPI1, WNT3A, WNT5A, WNT9A, XCL1, XCL2, XG, XPNPEP2, YWHAQ, ZHX3, ZNF174, ZNF566, ZNF774, ZP4

Column: media-8.xlsx-STable7-Unnamed_5
Genes (18): ANGEL2, AP3S2, C8orf58, CCDC77, FADS1, FAM237B, NT5C, PDHB, POFUT4, RAB29, RBM43, RCCD1, RFT1, SAMD15, SIRPB1, TOMM7, TXNDC15, WNT3

Column: media-8.xlsx-STable7-Unnamed_6
Genes (23): ABCB9, AGAP5, AP3S2, BRD3OS, CCDC88C, CNTF, CREB3, HMBS, IFT38, KANSL1, NOTCH2, PLA2G4B, RAB29, RASA4B, SIRPB1, SNX11, STEAP1, SYCE2, TCF3, TOMM7, WHRN, ZNF34, ZNHIT3

Column: media-8.xlsx-STable7-Unnamed_7
Genes (24): ABCB9, ANGEL2, AZIN1, BRD3, CALR, EHBP1L1, ENDOG, FN3K, HMBS, HSD17B12, LRWD1, MOB1B, MYBL2, PABPC4, RBFOX2, RPL8, SLC2A4RG, TCF3, TM6SF1, TMEM258, TMEM69, TOMM7, TREML2, WDR45B

Column: media-8.xlsx-STable7-Unnamed_10
Genes (25): ABCB9, ACTR10, ANKDD1B, C17orf107, CAMK1D, FAM234A, GAD1, GRSF1, HMBS, HSD17B12, LOC124902694, LTBP3, NPC1, PXK, RAB29, RCCD1, SIDT2, SIRPB1, SLC7A7, SMC4, SNX11, STARD10, TUBGCP4, USP36, ZNHIT3

Column: media-8.xlsx-STable9-Unnamed_2
Genes (35): ADAMTS13, AGRN, ALCAM, ANGPT2, ASGR1, C2, CBLN4, CD14, CD5, CES1, CLPS, CLSTN2, CNDP1, CPB1, CTRB1, CTSF, CTSV, DSG2, EGFR, FABP4, GAS6, ICAM2, IL1R1, IL6ST, LIFR, LILRB1, MFGE8, NAAA, NPPB, PPY, SCGN, SMPD1, ST3GAL1, UMOD, VWA1

Column: media-8.xlsx-STable10-STable10_Associations_between_T2D_effect_and_pQTL_effect
Genes (391): A4GALT, ACTN2, ACY1, ADA2, ADAMTSL2, ADGRB3, ADGRG1, ADGRG2, ADH1A, ADH1C, ADH4, ADIPOQ, ADM, AGER, AGRN, AKR1C4, AKR1D1, AKR7A3, ALCAM, ALDOB, AMY2A, AMY2B, ANGPT2, ANGPTL3, ANPEP, ANTXR1, ANTXR2, AOC1, APLP1, APOC1, APOC3, APOF, APOL1, APOM, ARL5B, ART3, ASAH2, ASL, ATF6B, ATP1B2, AXL, B4GALT6, BCHE, BGN, BOC, BPIFA2, BPIFB1, BPNT2, BTN2A1, C1RL, C1orf162, C1orf56, C3, C5, CA14, CA3, CA6, CBLN1, CBLN4, CCL18, CCL21, CCL28, CCN4, CCN5, CD109, CD163, CD248, CD27, CD300C, CD300LG, CD34, CD48, CD5, CD58, CD74, CD79B, CD93, CDCP1, CDH15, CDH3, CDH5, CDHR2, CEACAM8, CELA2A, CELA3A, CES1, CFC1, CHGB, CHI3L1, CHL1, CHST15, CHST9, CLEC14A, CLEC3B, CLEC4A, CLMP, CLSTN2, CNTN1, CNTN2, CNTN4, CNTN5, COL15A1, COL1A1, COL6A3, COMP, CPA1, CPB1, CPLX2, CPM, CPQ, CREG1, CRELD2, CRIP1, CRISP2, CRP, CRYZ, CRYZL1, CSF1R, CTRB1, CTRB2, CTRC, CTSA, CTSB, CTSD, CTSF, CTSO, CTSS, CTSZ, CX3CL1, CXCL13, CXCL16, CXCL17, CYP3A4, DCTPP1, DCUN1D1, DCUN1D5, DCXR, DEFB1, DKK3, DKK4, DLL1, DNAJB9, DNER, DPEP2, DSC2, DSG2, EFEMP1, EGFLAM, EGFR, EHMT2, EMC4, ENO3, EPHB4, EPHB6, ERAP2, ERBB3, F7, F9, FABP1, FABP3, FABP4, FAM177A1, FAP, FAS, FASLG, FBLN1, FBP1, FCGR3B, FCN2, FCRL1, FGFBP1, FLRT2, FLT4, FOLR2, FSTL3, FTCD, GAA, GAS6, GCG, GEM, GGH, GHR, GLIPR2, GLTPD2, GPC5, GPNMB, GSTA1, GUSB, GXYLT1, H6PD, HERC5, HEXB, HMOX1, HS6ST1, HS6ST3, HSD11B1, HSPB6, HSPG2, HTRA1, HYAL1, IAPP, ICAM5, IDUA, IGF1R, IGF2R, IGFBP1, IGFBP2, IGFBP3, IGFBP7, IGSF3, IL18BP, IL18R1, IL19, IL1R2, IL26, IL27RA, IL32, IL6ST, INHBA, INHBC, ITGA11, ITM2B, KAZALD1, KCNMB3, KIT, KLK14, KLRB1, KRT18, L1CAM, LAMP2, LDLR, LEAP2, LEP, LGALS3BP, LIFR, LILRB1, LILRB2, LILRB4, LMAN2, LPL, LRP11, LRRC25, LRRC32, LRRN1, LY9, LYPD3, LYVE1, MANSC1, MASP1, MATN2, MCAM, MEGF10, MET, METTL1, MFGE8, MIA, MLN, MMP1, MMP12, MMP2, MSR1, MXRA8, MYBPC1, MYL3, MYL6B, MYOC, MYOM2, NAAA, NCAM1, NCAM2, NCAN, NEFL, NELL1, NEU1, NFASC, NOTCH3, NOTUM, NPPB, NPTX1, NPTXR, NPW, NRP1, NRP2, NRXN1, NT5E, NTM, NTRK2, NTRK3, NXPH2, NXPH3, OTC, PAM, PAPPA, PCDH9, PCSK9, PCYOX1, PHGDH, PLA2G1B, PLAT, PLG, PLTP, PLXNB2, PMEL, PNLIP, PNLIPRP1, POR, PPY, PRCP, PROK2, PRSS1, PRSS2, PRSS3, PRSS8, PSAP, PSAT1, PSD2, PTPRD, PTPRS, QPCT, RBP5, RCN3, REG1B, REG3G, REG4, REN, RET, RGMA, RHOB, RIDA, ROBO1, ROBO2, ROR1, RTN4R, S100A13, SAA1, SAA2, SAA4, SCARA5, SCGB3A2, SDC4, SDCBP2, SELE, SELPLG, SERPINA12, SEZ6L, SFRP4, SFTPD, SHBG, SIGLEC12, SIGLEC7, SIGLEC9, SIRPB1, SLC5A8, SLITRK1, SLITRK3, SLITRK6, SLPI, SMOC2, SMPD1, SPARCL1, SPINT1, SPOCK2, SPON1, SSC5D, ST3GAL1, STOM, STOML2, SUMF2, TBCA, TFPI, TFRC, TGFBR2, TGFBR3, THBS2, THBS4, TIE1, TIMD4, TIMP4, TLL1, TMCC3, TMEM132D, TNFAIP6, TNFRSF1B, TNFRSF21, TNR, TNXB, TP53I11, VASN, VOPP1, WFIKKN1, WNT5A

Column: media-8.xlsx-STable11-Unnamed_1; media-8.xlsx-STable11-Unnamed_2
Genes (188): ABO, ACOXL, ACSS3, ADARB1, AFDN, AGAP5, AHSA1, AKNA, ARFRP1, ARMC7, ATP9A, ATPAF2, ATXN2L, AZIN1, BCL2L11, BECN1, BLK, BNIPL, BRD3, BRD3OS, CALM1, CAMKMT, CAMSAP3, CBX1, CCND2, CDKN1A, CDKN1C, CEP68, CHD4, CLEC4F, CLN3, COQ4, CPSF7, CTSW, DCAF16, DENND4A, DNASE1, DPP8, EFEMP2, ELL3, EML2, ENDOG, ETV5, FAAP24, FAM177A1, FAM86B1, FANCC, FASTKD4, FAXDC2, FDFT1, FSTL3, FXR2, GCDH, GPBAR1, GSTA2, GTSF1L, H1-10, H2AC7, HDGFL3, IL27, INCENP, IRAK3, ITGA3, JMY, JPT1, KCNJ11, KDM5A, KLHL42, LIN7A, LOC124902694, LOC124906010, LRWD1, LYL1, MADD, MAFF, MAP3K1, MDM4, MEX3D, MILR1, MKRN1, MMP14, MNMIP1, MOB1B, MPHOSPH9, MPPED2, MRM1, MSC, MSL2, MTIF3, MYBL2, MYO5C, NAA38, NDUFAF6, NDUFS4, NEIL2, NEK6, NF1, NFE2L1, NMI, NOP14, NOTCH2, NPIPA1, NPIPA2, NPIPA5, NRBF2, NT5DC2, NTAN1, NTNG2, NUDT18, NUDT5, NUS1, OTUD7A, OXA1L, PCBD2, PCGF6, PCID2, PCSK4, PDGFB, PDGFC, PGRMC2, PKP2, PLEC, PLEKHA1, PM20D1, POLR2J3, POMGNT1, PPP4R3A, PRIM1, PRUNE1, PSMC3IP, PSTPIP1, PTBP1, PTCH1, PVRIG, PXMP4, QTGAL, RABGAP1, RASD1, RBFOX2, RC3H2, RPS17, RUFY3, SBK1, SCAMP3, SH2B1, SHC2, SLC16A11, SLC25A11, SLC2A4RG, SLC39A11, SLC75A1, SMIM26, SNCB, SPPL3, SRGAP2, STX16, TAL1, TANK, TCF3, THBS1, TIGAR, TM6SF1, TMEM106B, TMEM216, TMEM223, TMEM69, TMEM8B, TOB2, TOMM6, TREML2, TXNDC17, UCP2, ULK1, USP10, UVRAG, VWCE, YTHDF2, YY1AP1, ZBTB20, ZC3H13, ZNF236, ZNF263, ZNF276, ZNF311, ZNF34, ZNF517, ZNF605, ZNF713

Column: media-8.xlsx-STable14-STable14_Overrepresentation_of_metabolites_genes_and_traits_in_the_Phosphatidylcholine_colocalization_subnetwork
Genes (728): A1BG, A4GALT, ACAA1, ACAN, ACAT1, ACE, ACY1, ADA2, ADAM15, ADAMTS13, ADAMTS4, ADAMTS8, ADAMTSL1, ADGRB3, ADGRG2, ADH1A, ADH4, ADI1, ADSS1, AFP, AGRN, AGT, AGXT, AIMP1, AKR1C4, AKR7A3, ALB, ALCAM, ALDH1A1, ALDH5A1, ALDOB, ALDOC, AMH, AMIGO2, ANG, ANGPT2, ANGPTL1, ANGPTL3, ANKDD1B, ANTXR1, ANTXR2, AOC1, AOC3, APCS, APOA1, APOA5, APOB, APOC1, APOC3, APOE, APOL1, APOM, ARHGAP36, ARL15, ARL4D, ART3, ART4, ASAH2, ASGR1, ASL, ASPH, ATF6B, ATP13A1, ATP1B2, ATRN, AURKA, AXL, B4GALT6, BAMBI, BCAM, BCHE, BLK, BLOC1S2, BMP1, BMP4, BOC, BPHL, BPNT2, BSG, BST1, BTD, BTN2A1, C10orf105, C14orf180, C14orf93, C1QC, C1QTNF5, C1orf162, C1orf56, C2, C4BPA, C4BPB, C5, CA12, CA14, CA3, CA6, CACNA2D3, CADM1, CADM2, CALB1, CASP10, CBLN1, CBS, CCL25, CCN4, CD109, CD14, CD163, CD200R1, CD209, CD22, CD244, CD248, CD27, CD28, CD300A, CD300C, CD33, CD34, CD46, CD48, CD5, CD55, CD58, CD59, CD6, CD79B, CD83, CD93, CDCP1, CDH1, CDH2, CDH3, CDH5, CDH6, CDHR2, CEACAM1, CES1, CES3, CFB, CFI, CHI3L1, CHL1, CHRDL2, CHST15, CHST9, CLEC3B, CLGN, CLIC5, CLSTN2, CLUL1, CNTN1, CNTN2, CNTN4, CNTN5, COL15A1, COL1A1, COL28A1, COLGALT1, COPS7B, CPA1, CPB2, CPM, CPN2, CPQ, CRABP2, CREB3L4, CREG1, CRELD1, CRELD2, CRHBP, CRIP1, CRLF1, CRP, CRTAC1, CRTAM, CRYZ, CRYZL1, CSF1, CSF1R, CSF3, CST6, CTHRC1, CTSA, CTSB, CTSC, CTSD, CTSF, CTSH, CTSL, CTSO, CTSZ, CX3CL1, CXCL16, CYP3A4, DAO, DBP, DCUN1D1, DCUN1D5, DCXR, DDR1, DEFB1, DHX58, DIPK1C, DLK1, DLK2, DLL1, DNAJB9, DNER, DOCK9, DPEP1, DPP4, DSC2, DSG2, DSG3, ECM1, EDN3, EFEMP1, EFNA2, EFNA5, EFNB2, EFNB3, EGFLAM, EGFR, EHMT2, EMC4, EMILIN3, ENG, ENO3, ENPP2, ENPP5, ENTPD5, EPHA2, EPHA4, EPHB2, EPHB4, EPHB6, EQTN, ERBB2, ERBB3, ERBB4, ERLIN1, ERO1B, ERP44, ESM1, F10, F11, F2, F7, F9, FAM177A1, FAM20A, FAP, FAS, FBLN1, FBP1, FCGR2A, FCGR3B, FCMR, FCN3, FCRL1, FCRL2, FETUB, FGF19, FGF21, FGFBP1, FGFR1, FGL1, FKBP6, FLRT2, FLRT3, FLT3, FLT4, FMOD, FOLR1, FOLR2, FOLR3, FST, FSTL1, FSTL3, FTCD, FTMT, FUCA1, FUT5, G0S2, GAA, GALE, GALNT2, GALNT7, GAS1, GAS6, GCKR, GDF2, GEM, GET3, GFRA2, GFRA3, GGH, GGT5, GHR, GLB1, GLIPR2, GLTPD2, GMNN, GNPTG, GOLM2, GPC1, GPC5, GPNMB, GPT, GRAMD1C, GSTA1, GSTA3, GUSB, GXYLT1, H6PD, HAAO, HAVCR2, HEXB, HGFAC, HLA-DRB3, HMGCS1, HMGCS2, HMGN1, HNMT, HOPX, HP, HS6ST2, HS6ST3, HSD11B1, HSD17B8, HSPA13, HSPB6, HTRA1, HYAL1, HYOU1, IAPP, ICAM1, ICAM2, ICAM3, ICAM5, ICOSLG, IDS, IDUA, IFIT2, IFNA16, IFNAR1, IFNGR1, IGDCC4, IGF1, IGF1R, IGF2R, IGFBP1, IGFBP2, IGFBP3, IGFBP4, IGFBP6, IGFBP7, IGLON5, IGSF3, IGSF8, IL10, IL11RA, IL15RA, IL17B, IL18BP, IL18R1, IL19, IL1R1, IL2, IL26, IL27RA, IL32, IL3RA, IL6ST, INHBA, INHBB, INHBC, INSL6, INSR, IRF1, ISLR2, ITGA11, ITGAM, ITGAV, ITGB1, ITGB2, ITGB7, ITIH1, ITIH2, ITIH3, ITM2B, JAZF1, JPT1, KAZALD1, KCNMB3, KEL, KIR3DL1, KIT, KITLG, KLK1, KLK14, KLKB1, KLRG2, KMT5C, KNG1, KRT19, L1CAM, LAMP2, LAMP3, LARGE1, LAYN, LDLR, LEAP2, LECT2, LEFTY2, LEPR, LIFR, LILRA2, LILRB1, LILRB2, LILRB3, LILRB4, LMAN2, LOC102724197, LPA, LPL, LRIG1, LRP11, LRRC25, LRRC32, LRRN1, LRRTM4, LSAMP, LTA, LTBP2, LTBP3, LTBP4, LTBR, LUM, LY75, LY9, LYPD3, LYVE1, MAN2B2, MANSC1, MAPKAPK5, MASP1, MATN2, MB, MBL2, MCAM, MDGA1, MDGA2, MDM2, MEGF10, MEGF9, MET, METTL1, MFGE8, MGAT4B, MICB, MILR1, MMP2, MMP3, MRC2, MREG, MSR1, MST1, MSTN, MTX2, MUSK, MXRA8, MYOC, NAAA, NAB1, NBL1, NCAM1, NCAM2, NDST1, NEFL, NEGR1, NELL1, NEO1, NEU1, NEURL4, NFASC, NFATC3, NLRP4, NMS, NOMO1, NOTCH1, NOTCH3, NOTUM, NPTN, NPTX1, NPTXR, NPW, NRCAM, NRP1, NRP2, NRXN1, NRXN3, NTF3, NTM, NTN4, NTRK2, NTRK3, NXPH2, NXPH3, OAF, OGN, OMD, OPCML, OSCAR, OSMR, OTC, OXT, PABPC4, PAPPA, PAPPA2, PCBD1, PCDH1, PCDH10, PCDH17, PCDH9, PCDHB10, PCDHGC3, PCDHGC5, PCOLCE, PCSK9, PCYOX1, PDCD1, PDCD1LG2, PDGFRB, PEAR1, PIAS3, PIGR, PIWIL1, PLA2G12B, PLA2G15, PLA2G7, PLAU, PLAUR, PLG, PLOD2, PLSCR3, PLTP, PLXNA1, PLXNA4, PLXNB2, PLXND1, PMEL, PMS2, PODXL, POFUT1, POMK, PON2, PON3, POR, POSTN, POTEM, PRCP, PRLH, PRNP, PROC, PROS1, PRRG1, PRSS27, PRSS3, PRSS8, PRTG, PSAP, PSAT1, PSD2, PTGR1, PTH1R, PTK7, PTPRD, PTPRJ, PTPRS, PVR, QPRT, QSOX2, RBKS, RBL2, RBP4, RCN1, RCN3, RDH16, REG1B, RET, RGMA, RGMB, RIDA, RNF112, ROBO1, ROBO2, ROR1, ROR2, RS1, RTN4R, RXFP1, S100A10, S100A14, SAA2, SAA4, SCARA5, SCARF2, SCG3, SCGB3A1, SCUBE1, SDC1, SDC3, SDF2L1, SELENOM, SELENOS, SELPLG, SEMA6A, SEMA6B, SEMA7A, SEMG1, SERPINA1, SERPINA10, SERPINA11, SERPINA12, SERPINA4, SERPINA5, SERPINA7, SERPINA9, SERPINB13, SERPINC1, SERPIND1, SERPINE1, SERPINF2, SEZ6L, SEZ6L2, SFRP4, SFTA2, SFTPD, SHBG, SIGIRR, SIGLEC10, SIGLEC12, SIGLEC14, SIGLEC7, SIGLEC9, SIRPA, SIRPB1, SLAMF7, SLC4A8, SLC5A8, SLITRK1, SLITRK3, SLITRK4, SLITRK5, SLITRK6, SMAD5, SMPD1, SOCS3, SOD2, SOST, SPARCL1, SPAST, SPINK5, SPINT1, SSR1, ST3GAL1, ST6GAL1, STC2, STOM, STOML2, SULF2, SUMF2, SUSD2, TCN1, TDO2, TEK, TFF1, TFPI, TG, TGFBR3, THBS2, THBS3, THBS4, THSD7A, TIE1, TIGIT, TIMD4, TIMP2, TIMP4, TINAGL1, TLL1, TLR1, TLR3, TMCC3, TMEM132A, TMEM132D, TMEM9, TNFAIP6, TNFRSF10A, TNFRSF1A, TNFRSF1B, TNFRSF21, TNFSF18, TNKS, TNXB, TP53I11, TPMT, TPP1, TPPP2, TRH, TYRO3, UBE2G2, UMOD, UNC5B, UNC5D, UST, UVRAG, VASN, VOPP1, VPS29, VWA1, WFDC2, WNT5A, WNT9A, ZNF566

Column: media-8.xlsx-STable17-Unnamed_1; media-8.xlsx-STable17-Unnamed_2
Genes (159): ACE, ADA, ADH1A, ADH1B, ADH1C, ALDH2, ALDH5A1, AMY2A, ANGPT2, ANGPTL3, APOB, APOC3, APP, ATP1B1, ATP1B2, AXL, BCHE, BLK, C1S, C3, C5, CA12, CA14, CA3, CA4, CA6, CACNA1H, CACNA2D3, CALCA, CD2, CD22, CD33, CD3E, CD79B, COL11A2, COL15A1, COL1A1, COL28A1, COL3A1, COL6A1, COL6A2, COL6A3, CSF1R, CYP3A4, DDC, DDR2, DHFR, DPEP1, DPP4, EGFR, EGLN1, ELANE, EPHA2, EPHA4, EPHB2, EPHB4, EPHB6, ERBB2, ERBB3, ERBB4, F10, F11, F2, F2R, F3, F7, F9, FGFR1, FGFR2, FGFR3, FGG, FLT3, FLT4, FXYD2, GAA, GHR, GLP1R, GSR, HAO1, HSD11B1, HTR6, IFNAR1, IFNGR1, IGF1R, IL11RA, IL12B, IL1R1, IL2RA, IL2RB, IL3RA, IL5RA, IL6R, IL6ST, IMPA1, INSR, ITGAV, ITGB1, ITGB2, ITGB7, KCNC1, KCNJ11, KDR, KEAP1, KIT, KLKB1, LAMA4, LAMC1, LAMC2, LEPR, LHCGR, MET, MME, MMP1, MMP7, MMP8, MTNR1B, MYL3, NDUFS4, NTRK2, NTRK3, P4HB, PCSK9, PDCD1, PDE3A, PDE5A, PDE8B, PDE9A, PDGFRB, PDK2, PGF, PLAT, PLG, PMEL, PNLIP, PRIM1, PSMA5, PTH1R, REN, RET, RPL8, RPS17, RRM2, SCN2A, SCTR, SELP, SERPINC1, SLAMF7, SOST, SRC, TEK, TGFB1, TH, TNF, TNFRSF17, TNFRSF8, TNFSF11, TYMP, VEGFA, VWF
